Paper: PMC10836734
Source: Rummagene, which extracts columns of genes from supplementary tables. Genes are given as human symbols even where the study used another organism, and not in the table's order.

Column: sciadv.adi1737_sm.pdf-12-GUCY1B1; sciadv.adi1737_sm.pdf-13-GUCY1B1
Genes (8): NOS3 GUCY1A1 APOE EGFR VEGFA NOS2 GUCY1A2 CD36

Column: sciadv.adi1737_sm.pdf-13-TGFB1
Genes (10): FOXF1 CUL7 HEY1 EPHA2 ACKR3 ZMIZ1 RAMP2 NTRK2 TGFBR3 RIN2

Column: sciadv.adi1737_sm.pdf-14-LAMB2
Genes (19): COL6A1 ITGA2B COL1A1 COL4A1 GP1BA CD36 LAMC2 AGRN COL6A2 COL5A3 LAMC1 LAMA4 FN1 ITGA2 LAMC3 LAMA5 COL5A1 COL4A2 ITGA1

Column: sciadv.adi1737_sm.pdf-14-PTGIR0_6
Genes (12): PPP1R14A PLA2G2A ADCY9 GUCY1A1 PRKG1 RAMP2 ARHGEF12 CACNA1C ROCK2 MYLK RAMP1 IRAG1

Column: sciadv.adi1737_sm.pdf-15-PTGIR
Genes (19): ADRA2B GIPR UTS2R PTH1R GABRQ GLP2R S1PR5 MTNR1A HTR1F ADCYAP1R1 GRIN2D CHRM4 MC1R GH1 MCHR1 P2RX1 EDNRA P2RY1 PTGFR

Column: sciadv.adi1737_sm.pdf-15-NOTCH3
Genes (19): NCOR2 NCSTN JAG1 NUMB CTBP1 DTX3 JAG2 KAT2B NOTCH2 DTX4 RFNG DVL1 NOTCH1 DTX3L DTX1 LFNG PSEN2 NUMBL DLL4
